Paper: PMC3631804
Source: Rummagene, which extracts columns of genes from supplementary tables. Genes are given as human symbols even where the study used another organism, and not in the table's order.

Column: 1128-2460-31-196.nxml--Gene
Caption: were recently associated to myopathies by the use of targeted NGS or exome sequencing (**Table 2**)  Muscle disease gene discovery by NGSMEGF10CCDC78DNAJB6TTNSMCHD1ISPD
Genes (6): CCDC78 CRPPA DNAJB6 MEGF10 SMCHD1 TTN
